Gene lists read by software from the paper's tables and supplementary files (Rummagene). Names were converted to human gene symbols, whatever the organism studied; row order is not kept.

Genes (28): ARHGAP36, C1R, C7, CCL13, CD163, CFI, CHI3L2, CNGB1, COL1A1, COL1A2, COL3A1, COL6A3, CPLX3, CPXM1, CXCL8, F13A1, GPNMB, GSTM5, IL1R2, IL7R, LAMP5, LYZ, MMP7, MS4A6A, SERPINA3, SLC6A5, TGFBI, WIF1
Column: EPI4-3-299-s001.docx-1-Gene
Caption: Génome Québec (Montréal, Canada). RNA and sequencing quality control metrics are summarized in Table **S1**  Figure S1. Dendrogram and heatmap representing log2(FPKM) values of 29 significant differentially expressed genes. Figure S2. Fold changes of the differentially expressed genes belonging to IPA top signaling pathways as determined through transcriptomic analysis. Figure S3. Validation of the differentially expressed genes belonging to IPA top signaling pathways using quantitative reverse transcription polymerase chain reaction. Table S1. RNA and sequencing quality control metrics. Table S2. Statistically significant differentially expressed annotated genes  Click here for additional data file

Paper: PMC5983127
